Paper: PMC6984796 (part 12 of 16)
Source: Rummagene, which extracts columns of genes from supplementary tables. Genes are given as human symbols even where the study used another organism, and not in the table's order.

Column: Supplementary_Data2.xlsx-Hx_siMB_DLD1-ENSEMBL
Caption: expressed between siMB and MB+ control cells under equivalent oxygen conditions (Tables I and **SI**)
Genes (2146): AAGAB, AAK1, AAMP, AARS1, ABCA2, ABCA7, ABCB1, ABCC1, ABCC3, ABCC5, ABCE1, ABCF1, ABCF2, ABHD11, ABHD3, ABITRAM, ACAA2, ACADVL, ACAP2, ACAT2, ACBD3, ACD, ACER3, ACIN1, ACLY, ACOT13, ACOT7, ACOX1, ACP1, ACP6, ACSL4, ACSS2, ACTB, ACTG1, ACTL6A, ACTN4, ACTR1A, ACTR5, ADAM15, ADAR, ADD1, ADD3, ADGRG1, ADGRG6, ADNP, ADNP2, ADRM1, ADSL, AFDN, AGAP1, AGAP3, AGO2, AGRN, AHCTF1, AHCY, AHCYL1, AHDC1, AHNAK, AIFM1, AIFM2, AIP, AKAP12, AKAP8L, AKAP9, AKR1A1, AKR1C3, ALCAM, ALDH18A1, ALDH1B1, ALDH2, ALDH3A1, ALDH9A1, ALDOA, ALG13, ALKBH1, ALKBH3, ALS2, AMFR, AMOTL2, AMPD2, ANAPC11, ANGPTL4, ANKIB1, ANKLE2, ANKRD11, ANKRD17, ANKRD27, ANKZF1, ANLN, ANO10, ANO9, ANXA11, ANXA2, ANXA4, ANXA6, ANXA7, AP1B1, AP1G1, AP1M1, AP1M2, AP2A1, AP2A2, AP3B1, AP3M1, AP5Z1, APBA3, APBB2, APBB3, APEX1, APH1A, APIP, APMAP, APOBEC3B, APOL1, APOL2, APP, ARAP1, ARAP2, ARCN1, AREG, ARF1, ARFGAP1, ARFGAP2, ARFGEF1, ARFGEF2, ARHGAP11A, ARHGAP18, ARHGAP21, ARHGAP29, ARHGAP32, ARHGAP35, ARHGAP45, ARHGAP5, ARHGEF1, ARHGEF11, ARHGEF12, ARHGEF16, ARHGEF5, ARID4A, ARIH2, ARL16, ARL5A, ARMCX3, ARRDC4, ASAH1, ASAP1, ASAP2, ASCC2, ASCC3, ASMTL, ASNS, ASNSD1, ASPH, ASPSCR1, ASXL1, ATAD2, ATF6, ATG16L1, ATG4B, ATG9A, ATIC, ATL2, ATP11A, ATP11B, ATP13A2, ATP13A3, ATP2A2, ATP2B4, ATP2C2, ATP5F1B, ATP5MJ, ATP6AP2, ATP6V1A, ATP6V1C1, ATXN2L, ATXN3, AURKA, AURKB, AVL9, AXIN1, AXIN2, AZIN1, B2M, B3GNT2, B3GNT3, BACH1, BAG1, BAG6, BAP1, BBS2, BCLAF1, BCOR, BCR, BDP1, BFAR, BHLHE40, BIRC6, BLCAP, BLTP1, BLTP3A, BMAL2, BMP1, BMP2, BMS1, BORA, BRAP, BRD4, BRD9, BRF2, BRICD5, BROX, BRWD3, BSPRY, BTAF1, BTF3, BTF3L4, BTN2A1, BUB1, BUB1B, BYSL, BZW1, C11orf24, C11orf68, C18orf21, C19orf33, C19orf53, C1orf174, C1orf52, C2orf76, C3orf52, C5orf15, C6orf15, CAAP1, CAD, CALR, CALU, CAMK2N1, CAMSAP2, CANX, CAP1, CAPG, CAPN1, CAPN10, CAPN2, CAPN7, CAPN8, CAPRIN2, CAPZA2, CAPZB, CARNMT1, CARS1, CASP7, CAST, CBLB, CBR4, CBX3, CCDC12, CCDC137, CCDC14, CCDC149, CCDC174, CCDC22, CCDC28A, CCDC32, CCDC50, CCDC57, CCDC59, CCDC6, CCDC9, CCDC90B, CCDC91, CCHCR1, CCN2, CCNA2, CCNB1, CCNH, CCNI, CCNT2, CCP110, CCS, CCT5, CCT6A, CCT7, CCT8, CCZ1B, CD2AP, CD63, CD99, CDA, CDC37L1, CDC42BPA, CDC42EP1, CDC73, CDCA7L, CDCP1, CDH17, CDH3, CDK1, CDK11B, CDK13, CDK7, CDKN2AIP, CDKN3, CDON, CDT1, CDX2, CELF1, CEMIP2, CENPF, CENPU, CEP350, CEP55, CEP57L1, CEP85, CEP95, CETN2, CFAP36, CFAP68, CFAP97, CGGBP1, CHCHD10, CHCHD4, CHD1L, CHD2, CHD3, CHD4, CHD8, CHEK1, CHEK2, CHID1, CHM, CHMP5, CHMP7, CHORDC1, CHPF, CHPT1, CIAPIN1, CIBAR1, CIC, CKAP2, CKAP2L, CKAP5, CLASRP, CLCN3, CLDN1, CLIC4, CLINT1, CLIP1, CLIP2, CLK2, CLPTM1, CLPTM1L, CLSTN1, CLSTN3, CLU, CMC2, CMPK1, CMTM6, CMTM7, CMTR2, CNDP2, CNOT1, CNP, CNPPD1, CNST, CNTROB, COASY, COBL, COG1, COG4, COG5, COG6, COL17A1, COMMD10, COMMD2, COPS2, COPS4, COPS7A, COPS8, COPZ1, COQ3, COQ4, COX10, COX4I1, CPA4, CPNE1, CPOX, CPPED1, CPSF1, CREB3L2, CREBZF, CREG1, CRELD1, CRIPT, CRTC2, CRYBG1, CRYBG2, CSGALNACT2, CSK, CSNK1D, CSNK1E, CSRNP1, CST7, CTBP1, CTCF, CTDSPL, CTNNA1, CTNND1, CTPS2, CTSB, CTSH, CTTNBP2NL, CTU2, CUL2, CUX1, CWC15, CWC22, CWC27, CWF19L2, CXXC1, CYBA, CYBRD1, CYC1, CYP1B1, CYP20A1, CYP2J2, CYP4F11, CYRIB, CYTH2, DAG1, DALRD3, DAPK3, DAXX, DBP, DBT, DCAF1, DCAF11, DCAF12, DCAF13, DCAF6, DCP2, DCTN4, DCTN5, DDB1, DDHD2, DDOST, DDR1, DDRGK1, DDX1, DDX18, DDX19A, DDX21, DDX24, DDX27, DDX3Y, DDX41, DDX50, DDX56, DDX6, DEK, DENND1C, DENND3, DENND4C, DENND5A, DGAT1, DGKD, DGUOK, DHCR7, DHTKD1, DHX15, DHX30, DHX32, DHX36, DHX38, DIAPH1, DICER1, DIS3, DLD, DMAC2, DNAAF5, DNAJA3, DNAJB11, DNAJB2, DNAJB9, DNAJC10, DNAJC5, DNHD1, DNM2, DNPEP, DNTTIP2, DOCK5, DOCK6, DOK4, DPAGT1, DPF2, DPH7, DPM1, DPP7, DPYSL2, DSE, DSTN, DTL, DTX2, DUSP11, DUSP5, DUSP6, DYNC1H1, DYNC1LI2, DYNC2I2, DYNLL1, E4F1, EARS2, ECHS1, ECM1, ECPAS, EDEM3, EEA1, EEF1B2, EEF2, EFL1, EFNA1, EFNB2, EFTUD2, EGFR, EGR1, EHBP1, EHBP1L1, EHD1, EHD4, EHMT2, EIF2AK2, EIF2AK3, EIF2AK4, EIF2B5, EIF3B, EIF3G, EIF4A2, EIF4E, EIF4G2, EIF5, EIF5B, EIPR1, ELAC2, ELF1, ELF3, ELL2, ELOVL1, EMG1, EML2, EML4, ENAH, ENDOD1, ENTPD4, ENTPD6, ENTREP2, EP300, EPAS1, EPB41L1, EPB41L4B, EPCAM, EPG5, EPHA1, EPHA2, EPN2, EPRS1, EPS15, EPS8L1, ERAL1, ERBB3, ERBIN, ERCC2, ERCC3, ERCC5, ERH, ERI1, ERO1A, ESD, ESPL1, ESYT1, ESYT2, ETAA1, ETFA, ETNK1, ETV5, EVI5, EXD2, EXD3, EXOC6, EXOC6B, EXT1, EZH2, EZR, F2RL1, F3, FAAP20, FAHD2A, FAM110A, FAM114A1, FAM120A, FAM120AOS, FAM162A, FAM171B, FAM177A1, FAM193B, FANCI, FAR1, FARP1, FARSA, FARSB, FASN, FASTKD4, FAT1, FBLIM1, FBXO2, FBXO34, FBXO42, FBXO44, FBXO5, FBXO7, FBXO8, FBXW8, FCHSD1, FDFT1, FEZ2, FGFR1OP2, FHIP2A, FIBP, FIP1L1, FLII, FLNA, FLNB, FLOT1, FLYWCH1, FMNL2, FOCAD, FOS, FOXA1, FOXJ3, FOXK1, FOXQ1, FRA10AC1, FRG1, FRMD5, FRMD6, FRS2, FTSJ3, FUBP3, FUCA1, FURIN, FUT8, FXYD5, FYN, FYRD1, FYTTD1, G2E3, G3BP2, G6PC3, GAA, GAB1, GABARAPL1, GADD45B, GADD45GIP1, GAK, GALC, GALNT1, GALNT2, GALNT3, GALNT6, GANAB, GANC, GAPVD1, GARS1, GART, GAS2L1, GATD3, GBA2, GBE1, GBF1, GBP3, GCC2, GCN1, GDF15, GDPD5, GEMIN6, GGA1, GGA2, GGH, GGT1, GHITM, GIGYF1, GIGYF2, GLB1, GLCE, GLG1, GLRX3, GLTP, GLYR1, GM2A, GMPR2, GNAI1, GNAI3, GNAS, GNL2, GNL3, GOLGA1, GOLGA3, GOLGA4, GOLGA5, GOLGB1, GOT2, GPANK1, GPATCH4, GPC1, GPD2, GPN2, GPR108, GPR160, GPR35, GPRIN2, GPX1, GPX4, GRB7, GRHL3, GRHPR, GRSF1, GSE1, GSKIP, GSTM4, GSTO1, GSTZ1, GTF2F1, GTF2H3, GTF3C3, GTPBP10, GUSB, GYG1, H2AX, HACL1, HADH, HADHA, HADHB, HAPSTR1, HARS1, HARS2, HBP1, HCFC1, HDAC5, HDGF, HDLBP, HEATR1, HECTD1, HEG1, HELZ2, HEMK1, HERPUD1, HERPUD2, HEXB, HHIPL1, HIBADH, HIBCH, HID1, HINT3, HIPK3, HIVEP2, HJURP, HK2, HLA-A, HLA-B, HLA-C, HLA-E, HLA-F, HM13, HMGA1, HMGB1, HMGCR, HMGCS1, HMGXB3, HMGXB4, HMMR, HNF4A, HNRNPA2B1, HNRNPC, HNRNPDL, HNRNPF, HNRNPH2, HNRNPH3, HNRNPU, HNRNPUL1, HOMER1, HOXA7, HOXB7, HPS4, HS1BP3, HSBP1L1, HSDL1, HSF1, HSP90AA1, HSP90B1, HSPA13, HSPA4L, HSPA8, HSPD1, HSPH1, HTATIP2, HTT, HUS1, HYOU1, IARS1, IARS2, ICAM3, ICE1, ID2, ID3, IDH1, IER3, IFIH1, IFITM2, IFNAR1, IFT25, IGF2R, IGHMBP2, IL17RC, IL20RA, IL6R, ILF3, IMMT, IMP4, IMPACT, INF2, INPP1, INPP5A, INSIG1, INTS1, INTS11, INTS2, IP6K2, IPO9, IQCB1, IQGAP3, IQSEC1, IRAK1, IRAK2, IREB2, IRF3, IRF6, IRF7, IRS1, ISG15, ITCH, ITGA3, ITGB4, ITGB5, ITM2B, ITPK1, ITPR3, ITPRID2, JAG2, JMJD1C, JTB, JUP, KANSL1, KANSL2, KARS1, KAT2A, KAT7, KCTD20, KCTD3, KDELR3, KDF1, KDM2A, KDM3A, KDM4B, KDM5C, KDM7A, KGD4, KHNYN, KHSRP, KIAA1143, KIF18A, KIF1C, KIF5B, KIFC1, KIFC2, KIFC3, KIT, KLC3, KLC4, KLHL12, KLHL18, KLK1, KLK10, KMT2E, KMT5B, KNSTRN, KPNA1, KPNB1, KRI1, KRT13, KRT15, KRT19, KRT8, KRT80, KRTAP2-3, KYAT1, KYAT3, L3MBTL2, LAD1, LAMA5, LAMB1, LAMB2, LAMB3, LAMC1, LAMC2, LARP1, LARP4, LARP4B, LARP7, LARS1, LATS1, LATS2, LBR, LCA5, LCMT1, LDAF1, LDLRAP1, LEMD2, LEMD3, LENG8, LETM1, LGALS1, LGALS3, LGALS3BP, LGALS8, LHPP, LIG3, LIMA1, LIMCH1, LIMS1, LINS1, LIPG, LIPH, LLGL1, LLGL2, LMAN1, LMBRD1, LMF2, LMNA, LMNB2, LMO7, LONP1, LONRF1, LPCAT2, LPP, LRCH1, LRP8, LRRC40, LRRC59, LRRC8A, LRRFIP1, LRRFIP2, LSM12, LSR, LSS, LTN1, LUC7L3, LUZP1, LYAR, LYPLAL1, LYSMD3, MACF1, MAD1L1, MAD2L2, MAGEF1, MAML1, MAN1A1, MAN1B1, MAN2A1, MAN2A2, MAN2B1, MANBA, MAP1S, MAP2K7, MAP3K1, MAP4, MAP4K3, MAP4K5, MAP7, MAPK7, MAPK9, MAPKAPK5, MARCHF5, MARCHF6, MARCHF7, MARK3, MAT2B, MATR3, MBD1, MBD2, MBIP, MBNL1, MCM4, MCPH1, MCUB, ME1, MECP2, MECR, MED10, MED15, MED16, MED18, MED24, MEN1, MEPCE, MET, METTL21A, METTL22, METTL25B, METTL2A, METTL3, METTL4, MEX3C, MFGE8, MFHAS1, MFN1, MGAT1, MGAT5, MGMT, MIA3, MIB2, MICAL1, MICAL2, MICB, MIDEAS, MINDY1, MINK1, MIS18BP1, MISO1, MKI67, MKLN1, MKNK1, MKRN1, MLF1, MLH3, MLLT3, MLPH, MLX, MMADHC, MMS19, MMUT, MOCOS, MON1B, MORC2, MORF4L2, MPHOSPH10, MPHOSPH6, MPI, MPRIP, MPST, MPZL1, MROH1, MROH6, MRPL18, MRPL20, MRPL23, MRPL24, MRPL28, MRPL35, MRPL37, MRPL39, MRPL51, MRPL52, MRPL9, MRPS27, MRPS31, MRPS5, MRRF, MSANTD4, MSH3, MST1R, MSX2, MT2A, MTA2, MTCH2, MTF2, MTHFD1, MTIF2, MTMR4, MTREX, MTUS1, MUC13, MUL1, MUS81, MVD, MVP, MYBBP1A, MYEOV, MYG1, MYH14, MYH9, MYLIP, MYO10, MYO18A, MYO1C, MYO1E, MYO5B, MYO6, MYO9B, MYOF, MZT1, NAA15, NAA20, NAA25, NAA38, NABP2, NADK2, NAF1, NAMPT, NAP1L1, NAPG, NARS2, NAT10, NAXE, NBAS, NBN, NBR1, NCAPD2, NCAPG, NCAPG2, NCDN, NCEH1, NCK2, NCKAP1, NCOR2, NDC80, NDEL1, NDUFA6, NDUFAF1, NDUFB5, NDUFS1, NDUFS4, NDUFS7, NEK2, NELFA, NELFB, NELFE, NEMF, NEURL4, NF1, NFAT5, NFE2L1, NFIC, NFKBIA, NFKBIL1, NFX1, NFXL1, NGDN, NHSL3, NIBAN2, NIF3L1, NIN, NIPA2, NIPBL, NISCH, NLRP2, NME3, NNT, NOB1, NOC2L, NOC4L, NOL11, NOLC1, NOM1, NOMO1, NONO, NOP2, NOP53, NOP56, NOS1, NOSIP, NPC1, NPC2, NPDC1, NPEPPS, NPLOC4, NPM1, NPNT, NPRL2, NPRL3, NQO1, NQO2, NR1D1, NR1D2, NR1H2, NR4A1, NRDC, NRP1, NSA2, NSD1, NSD2, NSFL1C, NSL1, NSMCE1, NSUN2, NSUN4, NT5C2, NT5C3B, NT5DC1, NT5DC2, NTAQ1, NUB1, NUCB1, NUCB2, NUCKS1, NUCLEOLIN, NUDCD1, NUDCD3, NUDT22, NUP107, NUP153, NUP160, NUP205, NUP210, NUP58, NUP88, NUP98, NUSAP1, NUTF2, NXF1, NXN, OAF, OAT, OCIAD2, ODF2, ODR4, OGA, OGFR, OLA1, OLR1, OPTN, ORC1, ORC5, OSBP, OSBPL10, OSBPL2, OSBPL5, OSBPL8, OSBPL9, OSER1, OSGIN1, OSGIN2, OSTF1, OTUD3, OXA1L, OXR1, P3H1, P4HA1, P4HB, PABPC1, PACS1, PAFAH1B3, PAICS, PAIP1, PAK1, PAK4, PALD1, PANK4, PANX1, PAPOLA, PAPSS2, PARD3, PARK7, PARL, PARP10, PARP2, PATJ, PBX2, PCGF1, PCIF1, PCM1, PCMT1, PCMTD1, PCNP, PCNX4, PCYT2, PDAP1, PDCD11, PDCD4, PDCD6IP, PDE4DIP, PDHX, PDIA3, PDIA4, PDLIM5, PDLIM7, PDS5A, PDS5B, PDXDC1, PDZD8, PEMT, PER1, PES1, PEX16, PEX2, PFDN4, PFKP, PGAP6, PGD, PGGHG, PHACTR4, PHAX, PHC1, PHF1, PHF3, PHLDB2, PHPT1, PHRF1, PI4KB, PIAS4, PIBF1, PIEZO1, PIGG, PIGT, PIH1D1, PIK3C2A, PIKFYVE, PIM3, PIP5K1B, PITPNM1, PITRM1, PJA2, PKP2, PLA2G12A, PLCD3, PLCG1, PLD2, PLEC, PLEKHA1, PLEKHA2, PLEKHB2, PLEKHF2, PLEKHG3, PLEKHG5, PLEKHG6, PLGRKT, PLIN3, PLK2, PLK4, PLOD3, PLPBP, PLPP2, PLRG1, PLS1, PLS3, PLXNA1, PLXNB2, PML, PNISR, PNN, PNP, PNPLA6, POC1B, PODXL, POF1B, POLD1, POLD2, POLDIP3, POLE3, POLE4, POLG, POLR1B, POLR1E, POLR2A, POLR2E, POLR2G, POLR2J, POLR3A, POM121, POMGNT1, POMP, PON2, POR, PPCS, PPFIBP1, PPIG, PPIL3, PPIP5K2, PPL, PPM1G, PPP1R12A, PPP1R12C, PPP1R14B, PPP1R15A, PPP1R26, PPP1R7, PPP2R1A, PPP2R2A, PPP2R2D, PPP2R5D, PPP3CA, PPP4R2, PPP4R3A, PPP5C, PPRC1, PRCC, PRDX5, PRDX6, PRELID2, PRELID3B, PREP, PREPL, PRIM2, PRKAR2A, PRKCZ, PRKD2, PRKD3, PRKDC, PRMT1, PRMT2IP, PRMT3, PRP4K, PRPF38B, PRPF4, PRPF40A, PRPSAP2, PRR11, PRRC2A, PRRC2C, PRSS23, PSAP, PSMB1, PSMB4, PSMB7, PSMB9, PSMC6, PSMD11, PSMD4, PSMD6, PSMD7, PSME2, PSME4, PSMF1, PSMG1, PSMG2, PSPC1, PSPH, PSRC1, PSTK, PTBP1, PTBP3, PTCD3, PTDSS2, PTGFRN, PTPN1, PTPN12, PTPN2, PTPN23, PTPRF, PTPRU, PTTG1IP, PWP1, PWP2, PWWP2B, PWWP3A, PXN, PYCR1, PYGB, QPRT, QSOX1, R3HCC1, R3HCC1L, R3HDM4, RAB11FIP1, RAB3IP, RAB5A, RABGAP1, RABL6, RACGAP1, RAD17, RAD18, RAD23A, RAI1, RALA, RALGAPB, RALGDS, RALGPS2, RALY, RAN, RANBP2, RANBP3, RANBP9, RARS1, RASD1, RASEF, RB1CC1, RBIS, RBL2, RBM10, RBM19, RBM23, RBM25, RBM26, RBM3, RBM33, RBM47, RBM6, RBMS2, RBMX, RC3H1, RC3H2, RECQL, RECQL4, REEP4, REEP5, RELT, RER1, RETREG2, REXO1, RFC1, RFNG, RGP1, RGPD2, RHBDD1, RHEB, RHOA, RHOB, RHOD, RHOT2, RHOV, RIC8A, RICTOR, RIF1, RINT1, RIOK3, RIPK2, RIT1, RLF, RLIG1, RMDN3, RNASEL, RND3, RNF121, RNF123, RNF126, RNF146, RNF149, RNF215, RNF40, RNH1, RNMT, RO60, ROCK1, ROCK2, RPAP1, RPF1, RPL10, RPL10A, RPL11, RPL12, RPL13A, RPL14, RPL19, RPL22, RPL37, RPL6, RPLP0, RPLP2, RPN1, RPN2, RPRD1A, RPRD2, RPS15A, RPS19, RPS20, RPS21, RPS24, RPS25, RPS27A, RPS3A, RPS6KA1, RPS6KA3, RPS6KC1, RPS7, RRBP1, RREB1, RRM2, RRP12, RRP1B, RRP36, RSF1, RSL1D1, RSPRY1, RSRP1, RTN3, RUSC1, RUSF1, RWDD4, RYBP, SACK1H, SACM1L, SAFB, SAMM50, SAP30BP, SART1, SAT1, SATB2, SAV1, SBF1, SBNO1, SBNO2, SBSPON, SCAF1, SCAF11, SCAF8, SCAMP1, SCARB1, SCARB2, SCD, SCG5, SCNN1A, SCRIB, SCRN2, SDAD1, SDC1, SDC4, SDCBP2, SDE2, SDHA, SDR39U1, SEC13, SEC14L1, SEC16A, SEC23A, SEC23B, SEC23IP, SEC24A, SEC24D, SEC31A, SEC62, SEC63, SEH1L, SELENON, SEMA3F, SEMA4B, SENP2, SENP6, SEPHS1, SEPTIN7, SEPTIN9, SERINC2, SERINC5, SERPINB5, SERPINB8, SERPINH1, SERTAD1, SERTAD2, SET, SETD2, SETD9, SETX, SEZ6L2, SF1, SF3B1, SF3B2, SF3B4, SFN, SFSWAP, SFXN3, SGCB, SGO2, SGSM3, SGTB, SH2B1, SH2D3A, SH3BP4, SH3GLB2, SH3RF1, SH3RF2, SH3YL1, SHC1, SHFL, SHLD2, SHQ1, SHROOM3, SIK1, SIN3A, SINHCAF, SIRAL2, SIRT6, SKA1, SKIC2, SKIL, SLC12A4, SLC12A7, SLC12A8, SLC16A1, SLC16A4, SLC17A5, SLC20A1, SLC25A1, SLC25A22, SLC25A23, SLC25A25, SLC25A26, SLC25A3, SLC25A37, SLC25A5, SLC26A6, SLC2A1, SLC2A4RG, SLC30A9, SLC37A1, SLC37A3, SLC38A10, SLC39A11, SLC39A13, SLC39A6, SLC3A2, SLC41A3, SLC44A2, SLC44A4, SLC4A1AP, SLC4A7, SLC66A2, SLC67A1, SLC7A11, SLC7A6OS, SLC9D1, SLCO4A1, SLK, SLU7, SLX9, SMARCA2, SMC5, SMG1, SMG6, SMG7, SMTN, SMYD2, SMYD3, SMYD5, SNAP47, SNAPC2, SNRNP200, SNRNP35, SNRNP70, SNRPB, SNX1, SNX13, SNX14, SNX4, SNX6, SOD1, SON, SORBS3, SORL1, SOS2, SP1, SP110, SPAG9, SPATA20, SPATS2L, SPC24, SPCS1, SPEN, SPG7, SPIN1, SPINT1, SPOP, SPRED1, SPRED2, SPRY2, SPTAN1, SPTBN1, SPTLC2, SPTY2D1, SREBF1, SREBF2, SREK1IP1, SRF, SRP14, SRP68, SRP72, SRP9, SRPRA, SRPRB, SRRD, SRRM1, SRRM2, SRRT, SRSF3, SRSF4, SRSF9, SSR1, SSRP1, SSX2IP, ST13, STAM2, STAMBP, STARD3, STAT6, STAU2, STIM1, STING1, STK24, STK26, STK40, STN1, STRAP, STRN3, STT3B, STX8, STXBP2, SUCLA2, SUCLG2, SUCO, SUGP1, SUGP2, SUMF2, SUN1, SUPT16H, SURF1, SURF6, SUSD1, SUZ12, SWAP70, SYMPK, SYVN1, TACC1, TACC3, TACSTD2, TADA3, TAF10, TAF1B, TAF1C, TAF2, TAF3, TARS1, TARS2, TASOR2, TAX1BP1, TBC1D15, TBC1D17, TBC1D2, TBC1D22A, TBC1D23, TBC1D25, TBC1D5, TBCC, TBK1, TBL1X, TBL3, TBX3, TC2N, TCF25, TCF3, TCIRG1, TCN2, TCP1, TCP11L2, TEP1, TFB1M, TFDP1, TFG, TGDS, TGFBI, TGFBR2, TGOLN2, TGS1, THAP12, THAP7, THOC5, THRAP3, TIAL1, TICAM1, TIMELESS, TIMM22, TIMM44, TIMMDC1, TINAGL1, TINF2, TIPIN, TJP1, TJP2, TJP3, TKT, TLE3, TLN1, TM7SF2, TM9SF3, TM9SF4, TMC4, TMCO1, TMED2, TMED5, TMED9, TMEM106B, TMEM106C, TMEM120A, TMEM129, TMEM135, TMEM14A, TMEM165, TMEM182, TMEM183A, TMEM184C, TMEM214, TMEM216, TMEM245, TMEM259, TMEM39A, TMEM41B, TMEM45B, TMEM63B, TMEM70, TMEM87A, TMEM87B, TMEM9, TMPO, TMUB2, TMX1, TNFAIP3, TNFRSF10A, TNFRSF10B, TNFRSF10D, TNFRSF12A, TNIP1, TNPO1, TNRC18, TNS3, TNS4, TOLLIP, TOM1, TOMM40, TOP2A, TOPBP1, TOR1AIP1, TOX4, TP53, TP53BP2, TPI1, TPP1, TPP2, TPR, TPX2, TRA2A, TRAF7, TRAPPC11, TRAPPC2L, TRAPPC8, TRIM15, TRIM25, TRIM27, TRIM33, TRIM5, TRIP12, TRIP4, TRMT10C, TRMT13, TRMU, TRNT1, TRPC4AP, TRPM4, TRPT1, TSC22D1, TSEN15, TSEN54, TSG101, TSKU, TSPAN1, TSPAN8, TSPO, TSR1, TSSC4, TTC17, TTC3, TTC9, TTK, TTLL12, TTYH3, TUBA4A, TUBB6, TUBG2, TUBGCP6, TVP23B, TWSG1, TXN, U2SURP, UACA, UBA6, UBAP1, UBAP2, UBAP2L, UBASH3B, UBB, UBC, UBE2C, UBE2D2, UBE2J1, UBE2L3, UBE2M, UBE2O, UBE2Q1, UBE2Q2, UBE2V2, UBL4A, UBQLN1, UBQLN4, UBR3, UBR4, UBR5, UBTF, UBXN6, UFL1, UGDH, UGGT2, UGT8, ULK1, UPF1, UPF2, UQCRB, URB1, URB2, USE1, USF2, USO1, USP10, USP15, USP16, USP19, USP22, USP34, USP36, USP37, USP45, USP48, USP53, USP7, USP8, USP9Y, UTP6, UTRN, VAT1, VBP1, VCF1, VCL, VCP, VEGFA, VEZF1, VGLL3, VGLL4, VILL, VPS18, VPS25, VPS26B, VPS35, VPS37B, VRK2, VWDE, WASHC4, WBP11, WDFY1, WDR1, WDR13, WDR18, WDR27, WDR36, WDR41, WDR46, WDR55, WDR75, WFS1, WHAMM, WHRN, WIPF2, WIPI2, WNK1, WSB1, XAB2, XIAP, XPO1, XPO6, XPOT, XRCC1, YAP1, YEATS2, YIF1A, YIPF1, YIPF2, YLPM1, YME1L1, YPEL5, YTHDC2, YTHDF1, YTHDF2, ZBED11, ZBED4, ZBTB21, ZBTB33, ZBTB43, ZC3H11A, ZC3H13, ZC3H14, ZC3H15, ZC3H18, ZC3H7A, ZC3HAV1, ZCCHC10, ZCCHC4, ZCCHC7, ZDHHC12, ZDHHC5, ZFC3H1, ZFP36, ZFR, ZFYVE16, ZFYVE19, ZGPAT, ZMIZ2, ZMYM1, ZMYM2, ZMYM5, ZNF143, ZNF160, ZNF185, ZNF217, ZNF230, ZNF24, ZNF266, ZNF276, ZNF28, ZNF598, ZNF622, ZNF627, ZNF638, ZNF687, ZNF692, ZNF768, ZNF800, ZNF805, ZNF83, ZNF875, ZPR1, ZRANB2, ZSWIM8, ZWINT, ZYX
